Source: Rummagene, which extracts columns of genes from supplementary tables. Genes are given as human symbols even where the study used another organism, and not in the table's order.

Genes (9): CCR7 COMTD1 DCTPP1 ESR2 FEZ1 ISOC2 KMO NME3 STAR
Column: fimmu-15-1461489.nxml-Table_1-Gene

Genes (6): CHPT1 DCAF8 MARS2 NAMPT NRF1 PDK4
Column: fimmu-15-1461489.nxml-Table_3-Gene

Genes (1986): AADAT AARS1 AARS2 AASS ABAT ABCA9 ABCB10 ABCB6 ABCB7 ABCB8 ABCD1 ABCD2 ABCD3 ABCE1 ABCF2 ABCG1 ABCG2 ABHD10 ABHD11 ABHD4 ABHD5 ABHD6 ABHD8 ABL1 ABLIM3 ACAA1 ACAA2 ACACA ACACB ACAD10 ACAD11 ACAD8 ACAD9 ACADL ACADM ACADS ACADSB ACADVL ACAT1 ACAT2 ACBD3 ACBD6 ACBD7 ACCS ACE ACE2 ACLY ACO1 ACO2 ACOD1 ACOT1 ACOT11 ACOT12 ACOT13 ACOT2 ACOT7 ACOT9 ACP6 ACSBG2 ACSF2 ACSF3 ACSL1 ACSL3 ACSL4 ACSL5 ACSL6 ACSM1 ACSM2A ACSM2B ACSM3 ACSM4 ACSM5 ACSM6 ACSS1 ACSS2 ACSS3 ACTR10 ADAM28 ADAP2 ADCK1 ADCK2 ADCK5 ADCY10 ADH5 ADHFE1 ADORA2A ADPRS ADSS2 AFG1L AFG2A AFG3L2 AGBL4 AGK AGMAT AGPAT4 AGPAT5 AGPS AGTPBP1 AGTR1 AGTR2 AGXT AGXT2 AHCYL1 AIFM1 AIFM2 AIFM3 AIM2 AIP AK2 AK3 AK4 AK9 AKAP1 AKAP10 AKAP8 AKR1B10 AKR1B15 AKR7A2 AKT1 AKT2 AKT3 ALAS1 ALAS2 ALB ALDH18A1 ALDH1B1 ALDH1L1 ALDH1L2 ALDH2 ALDH3A2 ALDH4A1 ALDH5A1 ALDH6A1 ALDH7A1 ALDH9A1 ALKBH1 ALKBH3 ALKBH7 ALOX12 AMACR AMBRA1 AMMECR1 AMT ANGEL2 ANK2 ANKRD37 ANTKMT ANXA1 ANXA6 AP3B1 APEX1 APEX2 APH1A APOO APOOL AQP8 ARAF ARF5 ARG1 ARG2 ARGLU1 ARID4B ARIH2 ARL2 ARL2BP ARL6IP5 ARMC1 ARMC10 ARMCX1 ARMCX2 ARMCX3 ARMCX6 ARMS2 ARRB2 ARSB ASAH2 ASB9 ASPNAT ASS1 ATAD1 ATAD3A ATAD3B ATAD3C ATCAY ATF2 ATG12 ATG13 ATG14 ATG2A ATG2B ATG3 ATG4D ATG5 ATG7 ATG9A ATG9B ATP13A2 ATP23 ATP2A1 ATP5F1A ATP5F1B ATP5F1C ATP5F1D ATP5F1E ATP5IF1 ATP5MC1 ATP5MC2 ATP5MC3 ATP5ME ATP5MF ATP5MF-PTCD1 ATP5MG ATP5MGL ATP5MJ ATP5MK ATP5PB ATP5PD ATP5PF ATP5PO ATP7A ATP7B ATPAF1 ATPAF2 ATPSCKMT ATXN3 AUH AURKAIP1 AVP AZIN2 BAD BAG3 BAG4 BAG5 BAK1 BAP1 BAX BBC3 BBOX1 BCAP31 BCAT1 BCAT2 BCKDHA BCKDHB BCKDK BCL2 BCL2A1 BCL2L1 BCL2L10 BCL2L11 BCL2L13 BCL2L2 BCLAF3 BCO2 BCS1L BDH1 BDNF BECN1 BHLHA15 BID BIK BLID BLOC1S1 BLOC1S2 BMF BNIP1 BNIP3 BNIP3L BOK BOLA1 BOLA3 BPHL BRAT1 BRD8 BRI3BP BRINP3 BSG BTD C10orf67 C10orf88 C11orf65 C14orf119 C15orf61 C15orf62 C19orf12 C1QBP C2orf69 C5orf63 C6orf136 C8orf82 C9orf72 CA5A CA5B CABS1 CALM1 CALM3 CAMK2A CAMK4 CAMKK2 CAMKMT CAPN1 CAPN10 CAPN2 CAPRIN2 CARD19 CARM1 CARS2 CASP1 CASP14 CASP2 CASP3 CASP4 CASP7 CASP8 CASP8AP2 CASP9 CASQ1 CAT CAV2 CAV3 CAVIN1 CBR3 CBR4 CCAR2 CCDC127 CCDC51 CCDC90B CCK CCL27 CCM2 CCN6 CCNB1 CCR7 CDC25C CDC37 CDK1 CDK5 CDK5RAP1 CDS2 CEBPA CEBPZOS CEND1 CEP89 CERT1 CFAP410 CFAP91 CGAS CHCHD1 CHCHD10 CHCHD2 CHCHD3 CHCHD4 CHCHD5 CHCHD6 CHCHD7 CHD9 CHDH CHKB CHPF CHPT1 CIAPIN1 CIBAR1 CIDEA CIDEB CISD1 CISD2 CISD3 CKMT1A CKMT1B CKMT2 CLIC1 CLIC4 CLN8 CLPB CLPP CLPX CLU CLUH CLYBL CMC1 CMC2 CMC4 CMPK2 CNP CNR1 COA1 COA3 COA4 COA5 COA6 COA7 COA8 COASY COL7A1 COMT COMTD1 COQ10A COQ10B COQ2 COQ3 COQ4 COQ5 COQ6 COQ7 COQ8A COQ8B COQ9 COX10 COX11 COX14 COX15 COX16 COX17 COX18 COX19 COX20 COX4I1 COX4I2 COX5A COX5B COX6A1 COX6A2 COX6B1 COX6B2 COX6C COX7A1 COX7A2 COX7A2L COX7B COX7B2 COX7C COX8A COX8C COXFA4 COXFA4L2 COXFA4L3 CPNE3 CPOX CPS1 CPT1A CPT1B CPT1C CPT2 CRAT CREB1 CREB3L4 CREBBP CREBZF CRLS1 CROT CRTC1 CRTC2 CRTC3 CRY1 CRYAB CRYZ CS CSKMT CSNK2A2 CTNS CTSK CTSL CTTN CWC15 CXADR CYB5A CYB5B CYB5R1 CYB5R3 CYBA CYBB CYC1 CYCS CYP11A1 CYP11B1 CYP11B2 CYP1A1 CYP1B1 CYP24A1 CYP27A1 CYP27B1 CYP27C1 CYP2D6 CYP2D7 CYP2E1 CYP2U1 CYRIB D2HGDH DAO DAOA DAP3 DARS2 DBI DBT DCAF8 DCAKD DCK DCN DCPS DCTPP1 DCXR DDAH2 DDHD1 DDHD2 DDIT3 DDIT4 DDX1 DDX21 DDX28 DDX6 DECR1 DEGS1 DELE1 DEPP1 DGAT2 DGLUCY DGUOK DHFR DHFR2 DHODH DHRS1 DHRS13 DHRS2 DHRS4 DHRS7B DHTKD1 DHX30 DHX32 DHX36 DIABLO DIMT1 DIP2A DISC1 DLAT DLD DLGAP5 DLST DMAC1 DMAC2 DMAC2L DMGDH DMPK DNA2 DNAJA1 DNAJA3 DNAJC11 DNAJC15 DNAJC19 DNAJC28 DNAJC30 DNAJC4 DNAJC5 DND1 DNLZ DNM1 DNM1L DNM2 DNM3 DNMT1 DOK7 DTYMK DUS2 DUSP18 DUSP21 DUT DYNLL1 DYNLT1 E2F1 EARS2 ECH1 ECHDC1 ECHDC2 ECHDC3 ECHS1 ECI1 ECI2 ECSIT EFHD1 EHHADH ELAC2 ELAVL1 ELK1 ELK3 ENDOG ENOSF1 ENY2 EP300 EPAS1 EPHA4 EPHX2 ERAL1 ERBB4 ERCC6L2 ERN1 ESR2 ESRRA ETFA ETFB ETFBKMT ETFDH ETFRF1 ETHE1 ETNPPL EXD2 EXOG EYA2 FABP1 FADS1 FAHD1 FAHD2A FAM110B FAM124B FAM162A FAM185A FANCG FARS2 FASN FASTK FASTKD1 FASTKD2 FASTKD3 FASTKD4 FASTKD5 FATE1 FBXL4 FBXO7 FBXW7 FDPS FDX1 FDX2 FDXR FECH FEN1 FEZ1 FGR FH FHIT FIBP FIS1 FKBP10 FKBP4 FKBP8 FLAD1 FLCN FLVCR1 FMC1 FNIP1 FOXK2 FOXO1 FOXO3 FOXRED1 FPGS FTH1 FTMT FUNDC1 FUNDC2 FUS FXN FYN FZD5 FZD9 G0S2 G6PD GABARAP GABARAPL1 GABARAPL2 GABPA GABPB1 GADD45GIP1 GARS1 GATB GATC GATD3 GATM GBA1 GCAT GCDH GCK GCKR GCLM GCSH GDAP1 GFER GFM1 GFM2 GGCT GHITM GIMAP8 GIT1 GJA1 GK GK2 GK5 GLDC GLOD4 GLRX2 GLRX5 GLS GLS2 GLUD1 GLUD2 GLUL GLYAT GLYATL1 GLYATL1B GLYATL2 GLYATL3 GLYCTK GNE GNPAT GNRH1 GOLPH3 GOT1 GOT2 GPAA1 GPAM GPAT2 GPD2 GPER1 GPN1 GPS2 GPT2 GPX1 GPX4 GRAMD4 GRHPR GRPEL1 GRPEL2 GRSF1 GSK3A GSK3B GSR GSTK1 GSTP1 GSTZ1 GTF3C4 GTPBP10 GTPBP3 GTPBP6 GTPBP8 GUF1 GUK1 GYG1 GZMB H6PD HADH HADHA HADHB HAGH HAO2 HAP1 HARS1 HARS2 HAUS3 HAX1 HCCS HCFC1 HCLS1 HDAC3 HDAC6 HDHD3 HDHD5 HEATR1 HEBP1 HEBP2 HELZ2 HEMK1 HGF HIBADH HIBCH HIF1A HIF3A HIGD1A HIGD1B HIGD1C HIGD2A HIGD2B HINT1 HINT2 HINT3 HIP1R HIVEP1 HJURP HK1 HK2 HK3 HKDC1 HLCS HMGA1 HMGCL HMGCS2 HMGN5 HOGA1 HPDL HPS4 HRK HS1BP3 HSCB HSD17B10 HSD17B12 HSD17B4 HSD17B8 HSD3B1 HSD3B2 HSDL1 HSDL2 HSP90AA1 HSP90AB1 HSPA13 HSPA1A HSPA1B HSPA1L HSPA4 HSPA5 HSPA9 HSPD1 HSPE1 HTATIP2 HTD2 HTRA2 HTT HUWE1 HYKK IAPP IARS2 IBA57 IDE IDH1 IDH2 IDH3A IDH3B IDH3G IDI1 IFI27 IFI27L1 IFI27L2 IFI6 IFIH1 IFIT2 IFIT3 IGF1 IKBKE IL1B IL6 ILF3 IMMP1L IMMP2L IMMT INF2 IQCN IREB2 IRF3 IRF7 IRGM ISCA1 ISCA2 ISCU ISOC2 IVD JARID2 JTB JUN KANK2 KARS1 KAT2A KCNJ11 KCNJ8 KDR KGD4 KIF1B KIFBP KLC2 KLK6 KMO KRAS KYAT1 KYAT3 KYNU L2HGDH LACTB LACTB2 LAP3 LARS2 LDHAL6B LDHB LDHD LEPROT LETM1 LETM2 LETMD1 LGALS3 LIAS LIG1 LIG3 LIPF LIPT1 LIPT2 LMAN1 LOC102724023 LONP1 LPIN1 LRPPRC LRRC10 LRRC59 LRRK1 LRRK2 LTAP1 LYN LYPLA1 LYPLAL1 LYRM1 LYRM2 LYRM4 LYRM7 LYRM9 MACC1 MACROD1 MAFF MAIP1 MALSU1 MAN2A1 MAOA MAOB MAP1B MAP1LC3A MAP1LC3B MAP1LC3B2 MAP1LC3C MAP1S MAP2K1 MAP2K2 MAPK1 MAPK10 MAPK11 MAPK12 MAPK14 MAPK3 MAPK8 MAPK8IP1 MAPK9 MAPT MARCHF5 MARK1 MARK2 MARS2 MAVS MCAT MCCC1 MCCC2 MCCD1 MCEE MCL1 MCRIP2 MCU MCUB MCUR1 MDH1 MDH2 ME1 ME2 ME3 MECR MED1 MEF2A MEF2C MEF2D METAP1D METTL15 METTL17 METTL4 METTL5 METTL8 MFF MFN1 MFN2 MGARP MGME1 MGST1 MGST3 MICALL2 MICOS10 MICOS13 MICU1 MICU2 MICU3 MID1IP1 MIEF1 MIEF2 MIGA1 MIGA2 MIMS1 MIMS2 MIPEP MISO1 MIX23 MLLT11 MLXIP MLYCD MMAA MMAB MMADHC MMP1 MMP2 MMP9 MMUT MOAP1 MOBP MOCS1 MPC1 MPC1L MPC2 MPG MPST MPV17 MPV17L MPV17L2 MRM1 MRM2 MRM3 MRPL1 MRPL10 MRPL11 MRPL12 MRPL13 MRPL14 MRPL15 MRPL16 MRPL17 MRPL18 MRPL19 MRPL2 MRPL20 MRPL21 MRPL22 MRPL23 MRPL24 MRPL27 MRPL28 MRPL3 MRPL30 MRPL32 MRPL33 MRPL34 MRPL35 MRPL36 MRPL37 MRPL38 MRPL39 MRPL4 MRPL40 MRPL41 MRPL42 MRPL43 MRPL44 MRPL45 MRPL46 MRPL47 MRPL48 MRPL49 MRPL50 MRPL51 MRPL52 MRPL53 MRPL54 MRPL55 MRPL57 MRPL58 MRPL9 MRPS10 MRPS11 MRPS12 MRPS14 MRPS15 MRPS16 MRPS17 MRPS18A MRPS18B MRPS18C MRPS2 MRPS21 MRPS22 MRPS23 MRPS24 MRPS25 MRPS26 MRPS27 MRPS28 MRPS30 MRPS31 MRPS33 MRPS34 MRPS35 MRPS5 MRPS6 MRPS7 MRPS9 MRRF MRS2 MSRA MSRB2 MSRB3 MSTO1 MT-ATP6 MT-ATP8 MT-CO1 MT-CO2 MT-CO3 MT-CYB MT-ND1 MT-ND2 MT-ND3 MT-ND4 MT-ND4L MT-ND5 MT-ND6 MTARC1 MTARC2 MTCH1 MTCH2 MTERF1 MTERF2 MTERF3 MTERF4 MTFMT MTFP1 MTFR1 MTFR1L MTFR2 MTG1 MTG2 MTHFD1 MTHFD1L MTHFD2 MTHFD2L MTHFS MTIF2 MTIF3 MTLN MTM1 MTO1 MTOR MTPAP MTRES1 MTRF1 MTRF1L MTRFR MTUS1 MTX1 MTX2 MTX3 MUL1 MUTYH MX1 MX2 MXD1 MYCBP MYEF2 MYG1 MYH14 MYH7 MYL10 MYO19 MYOC MYOM2 NACC2 NADK2 NAGS NAIF1 NAMPT NAPG NARS2 NAXD NAXE NBR1 NCBP1 NCOA1 NCOA2 NCOA6 NCOR1 NCSTN NDFIP2 NDRG4 NDUFA1 NDUFA10 NDUFA11 NDUFA12 NDUFA13 NDUFA2 NDUFA3 NDUFA5 NDUFA6 NDUFA7 NDUFA8 NDUFA9 NDUFAB1 NDUFAF1 NDUFAF2 NDUFAF3 NDUFAF4 NDUFAF5 NDUFAF6 NDUFAF7 NDUFAF8 NDUFB1 NDUFB10 NDUFB11 NDUFB2 NDUFB3 NDUFB4 NDUFB5 NDUFB6 NDUFB7 NDUFB8 NDUFB9 NDUFC1 NDUFC2 NDUFC2-KCTD14 NDUFS1 NDUFS2 NDUFS3 NDUFS4 NDUFS5 NDUFS6 NDUFS7 NDUFS8 NDUFV1 NDUFV2 NDUFV3 NEB NECTIN2 NEFL NENF NEU4 NFKB1 NFKB2 NFS1 NFU1 NGB NGDN NGRN NIF3L1 NIPSNAP1 NIPSNAP2 NIPSNAP3A NIPSNAP3B NIT1 NIT2 NLN NLRP5 NLRX1 NME1 NME2 NME3 NME4 NME6 NMNAT2 NMNAT3 NMT1 NNT NOA1 NOC3L NOCT NOD2 NOL3 NOL6 NOL7 NOS1 NOS1AP NOS3 NOX1 NOX4 NPEPPS NR1D1 NR3C1 NR4A1 NRDC NRF1 NRGN NRP1 NSUN2 NSUN3 NSUN4 NT5DC2 NT5DC3 NT5M NTHL1 NTSR1 NUBPL NUDT1 NUDT13 NUDT19 NUDT2 NUDT5 NUDT6 NUDT8 NUDT9 OAS1 OAT OCIAD1 OCIAD2 OGDH OGDHL OGG1 OGT OLFM4 OMA1 OPA1 OPA3 OPRD1 OPTN OSBPL1A OSGEPL1 OTC OXA1L OXCT1 OXCT2 OXLD1 OXNAD1 OXR1 OXSM P2RY1 P2RY12 P4HA1 PABPC5 PACS2 PAGE4 PAICS PAK5 PAM16 PANK2 PARG PARK7 PARL PARP1 PARP9 PARS2 PC PCBD2 PCCA PCCB PCF11 PCK1 PCK2 PCTP PDCD5 PDE12 PDE2A PDF PDHA1 PDHA2 PDHB PDHX PDK1 PDK2 PDK3 PDK4 PDP1 PDP2 PDPN PDPR PDSS1 PDSS2 PDZD8 PECR PEMT PERM1 PERP PET100 PET117 PEX11B PEX5 PFDN2 PFDN4 PGAM5 PGR PGRMC1 PGS1 PHB1 PHB2 PHYH PHYKPL PI4K2A PI4KB PICK1 PID1 PIF1 PIGBOS1 PIN1 PIN4 PINK1 PINX1 PIP5KL1 PISD PITRM1 PKM PLA2G2A PLA2G4A PLA2G4B PLA2G4C PLA2G4F PLA2G6 PLAUR PLD6 PLEKHN1 PLGRKT PLIN5 PLN PLPBP PLSCR3 PM20D1 PMAIP1 PMPCA PMPCB PNKD PNKP PNPLA4 PNPLA8 PNPO PNPT1 POLB POLDIP2 POLG POLG2 POLQ POLR1G POLRMT POU5F1 POU5F1B PPA2 PPARA PPARGC1A PPARGC1B PPIF PPM1B PPM1E PPM1K PPOX PPP1CC PPP1R13B PPP1R15A PPP2CA PPP2CB PPP2R1A PPP2R2B PPP2R3C PPP3CA PPP3CC PPP3R1 PPP6C PPRC1 PPTC7 PRDX2 PRDX3 PRDX4 PRDX5 PRDX6 PRELID1 PRELID2 PRELID3A PRELID3B PREPL PRIMPOL PRKAA1 PRKAA2 PRKAB1 PRKAB2 PRKACA PRKAG1 PRKAG2 PRKAG3 PRKCA PRKCD PRKCE PRKN PRMT6 PRODH PRODH2 PRORP PRSS35 PRXL2A PSEN1 PSEN2 PSMB4 PSMD10 PTCD1 PTCD2 PTCD3 PTEN PTGES2 PTGR3 PTPMT1 PTPN1 PTPN11 PTRH1 PTRH2 PTS PUS1 PUS10 PUSL1 PXMP2 PXMP4 PYCARD PYCR1 PYCR2 PYROXD2 PYURF QARS1 QDPR QRSL1 QTRT1 QTRT2 RAB11FIP3 RAB11FIP5 RAB24 RAB29 RAB32 RAB38 RAB3A RAB40AL RAB5IF RAC2 RACK1 RAD51 RAD51C RAF1 RANBP2 RAP1GDS1 RARS2 RB1 RB1CC1 RBFA RCC1L RDH13 RDH14 RECQL4 REEP1 RELA REXO2 RFK RGS2 RHBDD1 RHOT1 RHOT2 RHOU RIDA RIGI RIPK1 RMDN1 RMDN2 RMDN3 RMND1 RNASEH1 RNASEL RNASET2 RNF122 RNF144B RNF185 RNF186 RNF31 RNF41 RNF5 ROMO1 RPIA RPS27A RPS3 RPS6KA6 RPS6KB1 RPUSD3 RPUSD4 RRM2B RSAD1 RSAD2 RTL10 RTN4IP1 RUMY1 RXRA S1PR4 SACS SAE1 SAMM50 SARDH SARM1 SARS2 SCCPDH SCO1 SCO2 SCP2 SDHA SDHAF1 SDHAF2 SDHAF3 SDHAF4 SDHB SDHC SDHD SDR39U1 SDS SDSL SECISBP2 SELENOO SEPTIN4 SERAC1 SERHL2 SESN2 SETD9 SFN SFXN1 SFXN2 SFXN3 SFXN4 SFXN5 SGK1 SH3BP5 SH3GLB1 SHARPIN SHC1 SHMT2 SIAH3 SIRT1 SIRT2 SIRT3 SIRT4 SIRT5 SIRT7 SLC11A2 SLC19A3 SLC22A4 SLC22A5 SLC25A1 SLC25A10 SLC25A11 SLC25A12 SLC25A13 SLC25A14 SLC25A15 SLC25A16 SLC25A18 SLC25A19 SLC25A2 SLC25A20 SLC25A21 SLC25A22 SLC25A23 SLC25A24 SLC25A25 SLC25A26 SLC25A27 SLC25A28 SLC25A29 SLC25A3 SLC25A30 SLC25A31 SLC25A32 SLC25A33 SLC25A34 SLC25A35 SLC25A36 SLC25A37 SLC25A38 SLC25A39 SLC25A4 SLC25A40 SLC25A41 SLC25A42 SLC25A43 SLC25A44 SLC25A45 SLC25A46 SLC25A47 SLC25A48 SLC25A5 SLC25A51 SLC25A52 SLC25A53 SLC25A6 SLC27A1 SLC27A3 SLC2A1 SLC2A4 SLC30A9 SLC34A1 SLC35F6 SLC39A8 SLC3A1 SLC44A1 SLC44A2 SLC4A5 SLC8A1 SLC8A3 SLC8B1 SLC9A1 SLC9B2 SLIRP SLIT3 SMARCD3 SMCP SMDT1 SMIM20 SMIM8 SMURF1 SNAP23 SNAP29 SNCA SND1 SNN SNPH SOD1 SOD2 SORD SOX10 SOX4 SP1 SP140 SPART SPAST SPATA18 SPATA19 SPATA20 SPATA7 SPG7 SPHK2 SPHKAP SPIRE1 SPNS1 SPR SPRYD4 SPTLC2 SQOR SQSTM1 SRC SREBF1 SREBF2 SRI SSBP1 STAP1 STAR STARD13 STARD3 STARD7 STAT2 STING1 STK11 STMP1 STOM STOML2 STOX1 STPG1 STX17 STXBP1 STYXL1 SUCLA2 SUCLG1 SUCLG2 SUGCT SUOX SUPV3L1 SURF1 SYBU SYNE2 SYNJ2BP TACO1 TAMM41 TARDBP TARS2 TAT TBK1 TBL1X TBL1XR1 TCAIM TCHP TCL1A TDRD7 TDRKH TEFM TERT TEX10 TFAM TFAP2C TFAP4 TFB1M TFB2M TFDP1 TFDP2 TFRC TGM2 TGS1 TH THEM4 THEM5 THG1L THNSL1 THOP1 THRSP TICAM1 TIGAR TIMCC TIMM10 TIMM10B TIMM13 TIMM17A TIMM17B TIMM21 TIMM22 TIMM23 TIMM23B TIMM29 TIMM44 TIMM50 TIMM8A TIMM8B TIMM9 TIMMDC1 TK2 TLE6 TLR3 TLR7 TMBIM6 TMEM102 TMEM11 TMEM126A TMEM126B TMEM135 TMEM143 TMEM14A TMEM14B TMEM14C TMEM177 TMEM186 TMEM205 TMEM65 TMEM70 TMEM71 TMEM8B TMLHE TMPRSS2 TMX2 TNFRSF1A TNFSF10 TNRC18 TOMM20 TOMM20L TOMM22 TOMM34 TOMM40 TOMM40L TOMM5 TOMM6 TOMM7 TOMM70 TOP1MT TOP3A TP53 TP53AIP1 TP53BP2 TP63 TP73 TPPP TRAF3 TRAF3IP3 TRAF6 TRAK1 TRAK2 TRAP1 TREM2 TRIAP1 TRIM14 TRIM31 TRIM39 TRIT1 TRMT1 TRMT10A TRMT10B TRMT10C TRMT2B TRMT5 TRMT61B TRMU TRNT1 TRUB1 TRUB2 TSC2 TSFM TSPO TSPOAP1 TST TSTD1 TTC19 TTN TUFM TUSC2 TUSC3 TWNK TXN2 TXNIP TXNRD1 TXNRD2 TXNRD3 TYMP TYMS UBA1 UBA52 UBB UBC UBE2D3 UBE2J2 UBE2L3 UBIAD1 UBL4B UBL5 UCP1 UCP2 UCP3 ULK1 UNG UQCC1 UQCC2 UQCC3 UQCC4 UQCC6 UQCR10 UQCR11 UQCRB UQCRC1 UQCRC2 UQCRFS1 UQCRH UQCRHL UQCRQ URI1 UROS USP15 USP30 USP36 USP46 USP48 UXT VAMP1 VARS2 VASN VAT1 VCP VDAC1 VDAC2 VDAC3 VHL VPS11 VPS13A VPS13C VPS13D VPS35 VRK2 VWA8 WARS2 WASF1 WDR26 WDR35 WDR45 WDR45B WDR81 WDR93 WIPI1 WIPI2 WWOX XAF1 XPC XPNPEP3 XRCC3 YARS2 YBEY YJEFN3 YKT6 YME1L1 YRDC YWHAB YWHAE YWHAG YWHAH YWHAQ YWHAZ ZBED3 ZBTB6 ZDHHC6 ZDHHC8 ZFYVE1 ZMIZ2 ZNF205 ZNF217
Column: Table1.xlsx-Table_S1-Mitochondrial-related_genes_n_2030

Genes (350): AASS ABAT ABCA9 ABCD2 ABCG2 ABHD11 ABHD6 ABLIM3 ACAA2 ACACB ACADL ACADS ACO1 ACOD1 ACOT7 ACSL1 ACSL4 ACSM1 ACSM2A ACSM2B ACSM3 ACSM5 ACSS2 ACSS3 ADCK5 ADHFE1 ADORA2A AGMAT AIFM2 AIFM3 AIM2 AK4 ALAS2 ALDH1L1 ALDH2 ANK2 ANTKMT ANXA1 APOO ARMS2 ASPNAT ATAD3A ATCAY ATG9B ATP2A1 ATP7B AVP BAK1 BAX BBC3 BBOX1 BCL2A1 BHLHA15 BIK BLID BOK BRI3BP BRINP3 C10orf67 C19orf12 CA5A CAMK2A CARD19 CASP14 CASQ1 CAT CAV2 CAV3 CAVIN1 CCNB1 CCR7 CDC25C CDK1 CDK5 CEBPA CEND1 CHPF CIDEA CISD3 CKMT1A CKMT1B CKMT2 CMPK2 CNR1 COA6 COMTD1 COX6A2 COX6C COX7A1 COX7B2 COXFA4L3 CPS1 CRAT CREB3L4 CRYAB CYP11B1 CYP1A1 CYP27B1 CYP2U1 DARS2 DCN DCTPP1 DEPP1 DGAT2 DHRS13 DHRS2 DHTKD1 DLGAP5 DMGDH DNA2 DOK7 DTYMK E2F1 ECHDC1 ECHDC3 EPAS1 ESR2 ETNPPL FABP1 FAM124B FDXR FEN1 FEZ1 FKBP10 FKBP4 FLAD1 FLVCR1 FOXO1 FTMT G0S2 GABARAPL1 GCAT GFER GGCT GIMAP8 GK GLYAT GLYATL1 GLYATL3 GLYCTK GPAM HADH HAO2 HAP1 HELZ2 HGF HIF3A HJURP HMGA1 HOGA1 HPDL HSD3B2 HSPE1 IDH2 IFI27 IFI6 IFIT2 IGF1 IKBKE IL6 IQCN IRF7 ISOC2 JTB JUN KANK2 KCNJ11 KDR KLC2 KMO LDHD LIPF LRRC59 MAFF MAOA MAP1B MAP1LC3C MAPK10 MARK1 MCCD1 MCRIP2 ME1 MEF2C MGARP MGST1 MICALL2 MICU3 MLLT11 MMP1 MMP9 MOCS1 MPC1L MRPL12 MRPL13 MRPL14 MRPL24 MRPL55 MRPS12 MRPS30 MRPS34 MSRB3 MTARC1 MTFP1 MTFR2 MTHFD2 MX1 MYH7 MYL10 MYOC MYOM2 NAXE NDUFAF6 NDUFC2-KCTD14 NEB NECTIN2 NEFL NEU4 NGB NIPSNAP3B NME1 NME3 NMNAT2 NOD2 NOS1 NR3C1 NR4A1 NRP1 NTHL1 NTSR1 NUDT1 OAS1 OCIAD2 OPRD1 OTC OXLD1 P2RY12 P4HA1 PAGE4 PAK5 PARP1 PARP9 PC PCCA PCK1 PDE2A PDF PDK4 PDP2 PECR PEMT PERM1 PFDN2 PID1 PIF1 PLA2G2A PLA2G4A PLA2G4F PLAUR PLEKHN1 PLN PM20D1 PMAIP1 PNKD POLQ POLR1G PPARA PPARGC1A PPM1E PPP1R15A PPP2R2B PRELID3A PRKCA PRKN PRXL2A PUSL1 PYCARD PYCR1 PYROXD2 RAB3A RAB5IF RAD51 RECQL4 REEP1 RGS2 RHOU RNF186 ROMO1 RSAD2 RUMY1 SACS SCCPDH SCO2 SDS SDSL SFXN1 SFXN2 SFXN5 SGK1 SHARPIN SLC19A3 SLC25A10 SLC25A22 SLC25A25 SLC25A27 SLC25A34 SLC25A39 SLC25A47 SLC2A1 SLC2A4 SLC34A1 SLC8A3 SLIT3 SNCA SNPH SORD SOX10 SP140 SPHKAP SREBF1 STAP1 STAR STARD3 STXBP1 TARS2 TCL1A TDRKH TERT TFRC TH THRSP TIMM17A TIMM17B TK2 TLE6 TMEM71 TMPRSS2 TOMM40 TP53AIP1 TP63 TPPP TSTD1 TTN TXNIP TYMP TYMS UBL4B UCP1 UQCC2 UQCC3 ZNF205
Column: Table1.xlsx-Table_S5-Differentially-expressed_MRGs_n_356

Genes (349): A2M ABCA8 ABI3BP ACKR1 ACTA2 ACTG2 ADAM12 ADAM33 ADAMTS1 ADAMTS15 ADAMTS16 ADGRA2 ADGRL4 ADH1B ADIPOQ ADRA2A AEBP1 AGR2 AGR3 AK5 AKAP12 ALDH1A1 ANGPTL2 ANKRD30A ANO1 AOC3 APLNR APOD AQP1 AR AREG ARHGAP40 ASPN BTG2 C1S C3 C4A C4B C7 CA12 CACNG4 CAV1 CAVIN1 CAVIN2 CCDC8 CCDC80 CCL19 CCL21 CCN1 CCN2 CCN4 CCN5 CD300LG CD36 CD93 CDH11 CDH5 CDO1 CES1 CFD CH25H CHAD CHRDL1 CIDEA CIDEC CILP CLDN11 CLDN5 CLEC10A CLEC14A CLIC6 CLSTN2 CNN1 COL10A1 COL14A1 COL16A1 COL17A1 COL1A1 COL1A2 COL3A1 COL5A1 COL5A2 COL6A1 COL6A2 COL6A3 COL8A2 COMP CPA3 CPXM1 CPXM2 CRISPLD2 CST2 CTSG CTSK CX3CR1 CXCL12 CXCL14 CYBRD1 CYP4F22 CYP4X1 CYP4Z1 DCN DPT DPYSL3 DUSP1 ECM2 ECRG4 EFEMP1 EGR1 EGR2 EGR3 EHD2 ELN ELOVL2 EMCN EMILIN1 ENPP2 F13A1 F2R F2RL2 F3 FABP4 FAP FBLN1 FBLN2 FBLN5 FBN1 FCER1A FGD3 FGF1 FHL1 FIBIN FMO2 FMOD FOS FOSB FOXA1 FRZB FST FSTL1 G0S2 GALNT15 GAS1 GAS7 GEM GFRA1 GLT8D2 GNG11 GP2 GPD1 GPIHBP1 GPX3 GRP GRPR GXYLT2 HBB HMCN1 HMGCS2 HSPB6 HSPG2 HTRA1 HTRA3 ID4 IL33 INMT ISLR ISM1 ITGA7 ITGBL1 ITIH5 ITM2A JAM2 JAM3 JCHAIN KCTD12 KIT KLF2 KLHDC7A KLK4 KRT14 KRT17 KRT5 LAMA2 LAMB3 LAMP5 LEP LHFPL6 LIPE LMOD1 LOXL1 LPL LRG1 LRP1 LRRC15 LRRC17 LRRC32 LRRN4CL LTBP2 LTF LUM MAMDC2 MAOB MAPT MATN2 MATN3 MEDAG MEOX1 MEOX2 MFAP4 MGP MLPH MMP2 MMP3 MMRN1 MMRN2 MRGPRF MS4A7 MSRB3 MUC1 MUCL1 MXRA5 MXRA8 MYCT1 MYH11 MYLK NAT1 NDN NGFR NNMT NR2F1 NR4A1 NTN4 OGN OLFML1 OMD OPRPN PAMR1 PDGFD PDGFRA PDGFRB PDGFRL PDK4 PGM5 PGR PHYHD1 PI16 PIGR PIP PLA2G2A PLAAT5 PLAC9 PLIN1 PLIN4 PLSCR4 PODN POSTN PRELP PROS1 PTGER3 PTGIS PTN PTPRT RAI2 RBP4 REEP6 RERGL RHOJ S1PR1 SAA1 SCARA5 SCGB1D2 SCGB2A2 SCN4B SCUBE2 SELP SEMA3G SERPINA11 SERPINE1 SERPINF1 SERPING1 SFRP1 SFRP2 SFRP4 SHISA2 SHROOM1 SLC40A1 SLC44A4 SLC7A2 SLCO2A1 SLIT2 SLIT3 SLITRK6 SORBS1 SORCS2 SOWAHA SPARC SPARCL1 SPDEF SPOCK1 SPON1 SPRY1 SRPX SSC5D ST8SIA6 STAC2 STC2 SUSD3 SVEP1 SYNPO2 TAGLN TBC1D9 TCEAL7 TCIM TCN1 TEK TFAP2B TFF1 TFF3 TGFB3 TGFBR2 TGFBR3 THBS2 THBS4 TIMP4 TMC5 TMEM119 TNC TNN TNS1 TNXB TP63 TPSAB1 TPSB2 TRARG1 TSHZ2 TSPAN7 TWIST2 VCAN VSTM4 VTCN1 VWA2 VWF WLS WNK4 ZBTB18 ZCCHC24 ZEB1 ZFP36 ZFP36L2
Column: Table1.xlsx-Table_S11-ITH-differentially-expressed_genes_of_BC_patients_from_TCGA_cohort_n_393

Genes (1784): AADAT AARS2 AASS ABAT ABCA9 ABCB10 ABCB6 ABCB7 ABCB8 ABCD1 ABCD2 ABCD3 ABCE1 ABCF2 ABCG1 ABCG2 ABHD10 ABHD11 ABHD4 ABHD5 ABHD6 ABHD8 ABL1 ABLIM3 ACAA1 ACAA2 ACACA ACACB ACAD10 ACAD8 ACAD9 ACADL ACADM ACADS ACADSB ACADVL ACAT1 ACAT2 ACBD3 ACBD6 ACCS ACE ACE2 ACLY ACO1 ACO2 ACOT11 ACOT12 ACOT13 ACOT7 ACOT9 ACP6 ACSBG2 ACSF2 ACSF3 ACSL1 ACSL3 ACSL4 ACSL5 ACSL6 ACSM1 ACSM2A ACSM2B ACSM3 ACSM5 ACSS1 ACSS2 ACSS3 ACTR10 ADAM28 ADAP2 ADCK1 ADCK2 ADCK5 ADCY10 ADH5 ADHFE1 AFG2A AFG3L2 AGBL4 AGK AGMAT AGPAT4 AGPAT5 AGPS AGTPBP1 AGTR1 AGTR2 AGXT AGXT2 AHCYL1 AIFM1 AIFM2 AIFM3 AIM2 AIP AK2 AK3 AK9 AKAP1 AKAP10 AKAP8 AKR1B10 AKR7A2 AKT1 AKT2 AKT3 ALAS1 ALAS2 ALB ALDH18A1 ALDH1B1 ALDH1L1 ALDH1L2 ALDH2 ALDH3A2 ALDH4A1 ALDH5A1 ALDH6A1 ALDH7A1 ALDH9A1 ALKBH1 ALKBH3 ALKBH7 ALOX12 AMACR AMBRA1 AMMECR1 AMT ANGEL2 ANK2 ANKRD37 ANXA1 ANXA6 AP3B1 APEX1 APEX2 APH1A APOO APOOL AQP8 ARAF ARF5 ARG1 ARG2 ARGLU1 ARID4B ARIH2 ARL2 ARL2BP ARL6IP5 ARMC1 ARMC10 ARMCX1 ARMCX2 ARMCX3 ARMCX6 ARRB2 ARSB ASB9 ASPNAT ASS1 ATAD1 ATAD3A ATAD3B ATAD3C ATCAY ATF2 ATG12 ATG13 ATG14 ATG2A ATG2B ATG3 ATG4D ATG5 ATG7 ATG9A ATG9B ATP13A2 ATP2A1 ATP7A ATP7B ATPAF1 ATPAF2 ATXN3 AUH AURKAIP1 AVP AZIN2 BAD BAG3 BAG4 BAG5 BAK1 BAP1 BAX BBOX1 BCAP31 BCAT1 BCAT2 BCKDHA BCKDHB BCKDK BCL2 BCL2A1 BCL2L1 BCL2L10 BCL2L11 BCL2L13 BCL2L2 BCO2 BCS1L BDH1 BDNF BECN1 BID BIK BLID BLOC1S1 BLOC1S2 BMF BNIP1 BNIP3 BNIP3L BOK BOLA1 BOLA3 BPHL BRAT1 BRD8 BRI3BP BRINP3 BSG BTD C10orf67 C10orf88 C11orf65 C14orf119 C15orf61 C15orf62 C19orf12 C1QBP C2orf69 C5orf63 C6orf136 C8orf82 C9orf72 CA5A CA5B CABS1 CALM1 CAMK2A CAMK4 CAMKK2 CAMKMT CAPN1 CAPN10 CAPN2 CAPRIN2 CARM1 CARS2 CASP1 CASP14 CASP2 CASP3 CASP4 CASP7 CASP8 CASP8AP2 CASP9 CASQ1 CAT CAV2 CAV3 CBR3 CBR4 CCAR2 CCDC127 CCDC51 CCDC90B CCK CCL27 CCM2 CCNB1 CCR7 CDC25C CDC37 CDK1 CDK5 CDK5RAP1 CDS2 CEBPA CEBPZOS CEND1 CEP89 CHCHD1 CHCHD10 CHCHD2 CHCHD3 CHCHD4 CHCHD5 CHCHD6 CHCHD7 CHD9 CHDH CHKB CHPF CHPT1 CIAPIN1 CIDEA CIDEB CISD1 CISD2 CISD3 CKMT2 CLIC1 CLIC4 CLN8 CLPB CLPP CLPX CLU CLUH CLYBL CMC1 CMC2 CMC4 CMPK2 CNP CNR1 COA1 COA3 COA4 COA5 COA6 COA7 COASY COL7A1 COMT COMTD1 COQ10A COQ10B COQ2 COQ3 COQ4 COQ5 COQ6 COQ7 COQ9 COX10 COX11 COX14 COX15 COX16 COX17 COX18 COX19 COX20 COX4I1 COX4I2 COX5A COX5B COX6A1 COX6A2 COX6B1 COX6B2 COX6C COX7A1 COX7A2 COX7A2L COX7B COX7B2 COX7C COX8A COX8C COXFA4 COXFA4L2 COXFA4L3 CPNE3 CPOX CPS1 CPT1A CPT1C CPT2 CRAT CREB1 CREB3L4 CREBBP CREBZF CRLS1 CROT CRTC1 CRTC2 CRTC3 CRY1 CRYAB CRYZ CS CSNK2A2 CTNS CTSK CTSL CTTN CWC15 CXADR CYB5A CYB5B CYB5R1 CYB5R3 CYBA CYBB CYC1 CYCS CYP11A1 CYP11B1 CYP11B2 CYP1A1 CYP1B1 CYP24A1 CYP27A1 CYP27B1 CYP27C1 CYP2D6 CYP2E1 CYP2U1 D2HGDH DAO DAOA DAP3 DARS2 DBI DBT DCAF8 DCAKD DCK DCN DCPS DCTPP1 DCXR DDAH2 DDHD1 DDHD2 DDIT3 DDIT4 DDX1 DDX21 DDX28 DDX6 DECR1 DEGS1 DGAT2 DGUOK DHFR DHODH DHRS1 DHRS13 DHRS2 DHRS7B DHTKD1 DHX30 DHX32 DHX36 DIABLO DIMT1 DIP2A DISC1 DLAT DLD DLGAP5 DLST DMGDH DMPK DNA2 DNAJA1 DNAJA3 DNAJC11 DNAJC15 DNAJC19 DNAJC28 DNAJC30 DNAJC4 DNAJC5 DND1 DNLZ DNM1 DNM1L DNM2 DNM3 DNMT1 DTYMK DUS2 DUSP18 DUSP21 DUT DYNLL1 DYNLT1 E2F1 EARS2 ECH1 ECHDC1 ECHDC2 ECHDC3 ECHS1 ECI1 ECI2 ECSIT EFHD1 EHHADH ELAC2 ELAVL1 ELK1 ELK3 ENDOG ENOSF1 ENY2 EP300 EPAS1 EPHA4 EPHX2 ERAL1 ERBB4 ERCC6L2 ERN1 ESR2 ESRRA ETFA ETFB ETFDH ETHE1 ETNPPL EXD2 EXOG EYA2 FABP1 FAHD1 FAHD2A FAM110B FAM124B FAM162A FAM185A FANCG FARS2 FASN FASTK FASTKD1 FASTKD2 FASTKD3 FASTKD4 FASTKD5 FATE1 FBXL4 FBXO7 FBXW7 FDPS FDX1 FDXR FECH FEN1 FEZ1 FGR FH FHIT FIBP FIS1 FKBP10 FKBP4 FKBP8 FLAD1 FLCN FLVCR1 FNIP1 FOXK2 FOXO1 FOXO3 FOXRED1 FPGS FTH1 FUNDC1 FUNDC2 FUS FXN FYN FZD5 FZD9 G0S2 G6PD GABARAP GABARAPL1 GABARAPL2 GABPA GABPB1 GADD45GIP1 GATC GATM GCAT GCDH GCK GCKR GCLM GDAP1 GFER GFM1 GFM2 GGCT GHITM GIMAP8 GIT1 GJA1 GK GK2 GK5 GLDC GLOD4 GLRX2 GLRX5 GLS GLS2 GLUD1 GLUD2 GLUL GLYAT GLYATL1 GLYATL2 GLYCTK GNE GNPAT GNRH1 GOLPH3 GOT1 GOT2 GPAA1 GPAM GPAT2 GPD2 GPER1 GPN1 GPS2 GPT2 GPX1 GPX4 GRAMD4 GRHPR GRPEL1 GRPEL2 GRSF1 GSK3A GSK3B GSR GSTK1 GSTP1 GSTZ1 GTF3C4 GTPBP10 GTPBP3 GTPBP6 GTPBP8 GUF1 GUK1 GYG1 GZMB H6PD HADH HADHA HADHB HAGH HAO2 HAP1 HARS2 HAUS3 HAX1 HCCS HCFC1 HCLS1 HDAC3 HDAC6 HDHD3 HEATR1 HEBP1 HEBP2 HELZ2 HEMK1 HGF HIBADH HIBCH HIF1A HIF3A HIGD1A HIGD1B HIGD2A HINT1 HINT2 HINT3 HIP1R HIVEP1 HJURP HK1 HK2 HK3 HKDC1 HLCS HMGA1 HMGCL HMGCS2 HMGN5 HOGA1 HPDL HPS4 HRK HS1BP3 HSCB HSD17B10 HSD17B12 HSD17B4 HSD17B8 HSD3B1 HSD3B2 HSDL1 HSDL2 HSP90AA1 HSP90AB1 HSPA13 HSPA1L HSPA4 HSPA5 HSPA9 HSPD1 HSPE1 HTATIP2 HTRA2 HTT HUWE1 HYKK IAPP IARS2 IBA57 IDE IDH1 IDH2 IDH3A IDH3B IDH3G IDI1 IFI27 IFI27L1 IFI27L2 IFI6 IFIH1 IFIT2 IFIT3 IGF1 IKBKE IL1B IL6 ILF3 IMMP1L IMMP2L IMMT INF2 IREB2 IRF3 IRF7 IRGM ISCA1 ISCA2 ISCU ISOC2 IVD JARID2 JTB JUN KANK2 KAT2A KCNJ11 KCNJ8 KDR KGD4 KIF1B KLC2 KLK6 KMO KRAS KYNU L2HGDH LACTB LACTB2 LAP3 LARS2 LDHAL6B LDHB LDHD LEPROT LETM1 LETM2 LETMD1 LGALS3 LIAS LIG1 LIG3 LIPF LIPT1 LMAN1 LONP1 LPIN1 LRPPRC LRRC59 LRRK1 LRRK2 LTAP1 LYN LYPLA1 LYPLAL1 LYRM1 LYRM2 LYRM4 LYRM7 LYRM9 MACC1 MACROD1 MAFF MALSU1 MAN2A1 MAOA MAOB MAP1B MAP1LC3A MAP1LC3B MAP1LC3B2 MAP1LC3C MAP1S MAP2K1 MAP2K2 MAPK1 MAPK10 MAPK11 MAPK12 MAPK14 MAPK3 MAPK8 MAPK8IP1 MAPK9 MAPT MARK1 MARK2 MARS2 MAVS MCAT MCCC1 MCCC2 MCEE MCL1 MCU MCUR1 MDH1 MDH2 ME1 ME2 ME3 MECR MED1 MEF2A MEF2C MEF2D METAP1D METTL15 METTL17 METTL4 METTL5 METTL8 MFF MFN1 MFN2 MGARP MGME1 MGST1 MGST3 MICALL2 MICU1 MICU2 MICU3 MID1IP1 MIEF1 MIEF2 MIMS1 MIMS2 MIPEP MISO1 MIX23 MLLT11 MLXIP MLYCD MMAA MMAB MMADHC MMP1 MMP2 MMP9 MOAP1 MOBP MOCS1 MPC1 MPC2 MPG MPST MPV17 MPV17L MPV17L2 MRM1 MRPL1 MRPL10 MRPL11 MRPL12 MRPL13 MRPL14 MRPL15 MRPL16 MRPL17 MRPL18 MRPL19 MRPL2 MRPL20 MRPL21 MRPL22 MRPL23 MRPL24 MRPL27 MRPL28 MRPL3 MRPL30 MRPL32 MRPL33 MRPL34 MRPL35 MRPL36 MRPL37 MRPL38 MRPL39 MRPL4 MRPL40 MRPL41 MRPL42 MRPL43 MRPL44 MRPL45 MRPL46 MRPL47 MRPL48 MRPL49 MRPL50 MRPL51 MRPL52 MRPL54 MRPL55 MRPL57 MRPL9 MRPS10 MRPS11 MRPS12 MRPS14 MRPS15 MRPS16 MRPS17 MRPS18A MRPS18B MRPS18C MRPS2 MRPS21 MRPS22 MRPS23 MRPS25 MRPS26 MRPS27 MRPS28 MRPS30 MRPS31 MRPS33 MRPS34 MRPS35 MRPS5 MRPS6 MRPS7 MRPS9 MRRF MRS2 MSRA MSRB2 MSRB3 MSTO1 MTCH1 MTCH2 MTERF1 MTERF2 MTERF3 MTERF4 MTFMT MTFP1 MTFR1 MTFR1L MTFR2 MTG1 MTG2 MTHFD1 MTHFD1L MTHFD2 MTHFD2L MTIF2 MTIF3 MTM1 MTO1 MTOR MTPAP MTRF1 MTRF1L MTRFR MTUS1 MTX1 MTX2 MTX3 MUL1 MUTYH MX1 MX2 MXD1 MYEF2 MYH14 MYH7 MYL10 MYO19 MYOC MYOM2 NACC2 NADK2 NAGS NAIF1 NAMPT NAPG NARS2 NBR1 NCBP1 NCOA1 NCOA2 NCOA6 NCOR1 NCSTN NDFIP2 NDRG4 NDUFA1 NDUFA10 NDUFA11 NDUFA12 NDUFA13 NDUFA2 NDUFA3 NDUFA5 NDUFA6 NDUFA7 NDUFA8 NDUFA9 NDUFAB1 NDUFAF1 NDUFAF2 NDUFAF3 NDUFAF4 NDUFAF5 NDUFAF7 NDUFB1 NDUFB10 NDUFB11 NDUFB2 NDUFB3 NDUFB4 NDUFB5 NDUFB6 NDUFB7 NDUFB8 NDUFB9 NDUFC1 NDUFS1 NDUFS2 NDUFS3 NDUFS4 NDUFS6 NDUFS7 NDUFV1 NDUFV2 NDUFV3 NEB NEFL NENF NEU4 NFKB1 NFKB2 NFS1 NFU1 NGB NGDN NGRN NIF3L1 NIPSNAP1 NIPSNAP3A NIPSNAP3B NIT1 NIT2 NLN NLRP5 NLRX1 NME1 NME3 NME4 NME6 NMNAT2 NMNAT3 NMT1 NNT NOA1 NOC3L NOD2 NOL3 NOL6 NOL7 NOS1 NOS1AP NOS3 NOX1 NOX4 NPEPPS NR3C1 NR4A1 NRF1 NRGN NRP1 NSUN2 NSUN3 NSUN4 NT5DC2 NT5DC3 NT5M NTHL1 NTSR1 NUBPL NUDT1 NUDT13 NUDT19 NUDT2 NUDT5 NUDT6 NUDT9 OAS1 OAT OCIAD1 OCIAD2 OGDH OGDHL OGG1 OGT OLFM4 OMA1 OPA1 OPA3 OPRD1 OPTN OSBPL1A OSGEPL1 OTC OXA1L OXCT1 OXCT2 OXLD1 OXNAD1 OXR1 OXSM P2RY1 P2RY12 P4HA1 PABPC5 PACS2 PAGE4 PAICS PAM16 PANK2 PARG PARK7 PARL PARP1 PARP9 PARS2 PC PCBD2 PCCA PCCB PCF11 PCK1 PCK2 PCTP PDCD5 PDE12 PDE2A PDHA1 PDHA2 PDHB PDHX PDK1 PDK2 PDK3 PDK4 PDP1 PDP2 PDPN PDPR PDSS1 PDSS2 PDZD8 PECR PEMT PERM1 PERP PET100 PET117 PEX11B PEX5 PFDN2 PFDN4 PGAM5 PGR PGRMC1 PGS1 PHB1 PHB2 PHYH PHYKPL PI4K2A PI4KB PICK1 PID1 PIF1 PIN1 PIN4 PINK1 PINX1 PIP5KL1 PITRM1 PKM PLA2G2A PLA2G4A PLA2G4C PLA2G4F PLA2G6 PLAUR PLD6 PLEKHN1 PLGRKT PLIN5 PLN PM20D1 PMAIP1 PMPCA PMPCB PNKD PNKP PNPLA4 PNPLA8 PNPO PNPT1 POLB POLDIP2 POLG POLG2 POLQ POLRMT POU5F1B PPA2 PPARA PPARGC1A PPARGC1B PPIF PPM1B PPM1E PPM1K PPOX PPP1CC PPP1R13B PPP1R15A PPP2CA PPP2CB PPP2R1A PPP2R2B PPP2R3C PPP3CA PPP3CC PPP3R1 PPP6C PPRC1 PPTC7 PRDX2 PRDX3 PRDX4 PRDX5 PRDX6 PRELID1 PRELID2 PREPL PRIMPOL PRKAA1 PRKAA2 PRKAB1 PRKAB2 PRKACA PRKAG1 PRKAG2 PRKAG3 PRKCA PRKCD PRKCE PRMT6 PRODH2 PRSS35 PSEN1 PSEN2 PSMB4 PSMD10 PTCD2 PTCD3 PTEN PTGES2 PTGR3 PTPMT1 PTPN1 PTPN11 PTRH1 PTRH2 PTS PUS1 PUS10 PUSL1 PXMP2 PXMP4 PYCARD PYCR1 PYROXD2 QDPR QRSL1 QTRT1 RAB11FIP3 RAB11FIP5 RAB24 RAB29 RAB32 RAB38 RAB3A RAB40AL RAC2 RAD51 RAD51C RAF1 RANBP2 RAP1GDS1 RARS2 RB1 RB1CC1 RBFA RDH13 RECQL4 REEP1 RELA REXO2 RFK RGS2 RHBDD1 RHOT1 RHOT2 RHOU RIGI RIPK1 RMDN1 RMDN2 RMDN3 RMND1 RNASEH1 RNASEL RNASET2 RNF122 RNF144B RNF185 RNF186 RNF31 RNF41 RNF5 ROMO1 RPIA RPS27A RPS3 RPS6KA6 RPS6KB1 RPUSD3 RPUSD4 RRM2B RSAD1 RSAD2 RTN4IP1 RXRA S1PR4 SACS SAE1 SAMM50 SARDH SARM1 SARS2 SCCPDH SCO1 SCO2 SCP2 SDHA SDHAF1 SDHAF2 SDHB SDHC SDHD SDR39U1 SDS SDSL SECISBP2 SERAC1 SERHL2 SESN2 SETD9 SFN SFXN1 SFXN2 SFXN3 SFXN4 SFXN5 SGK1 SH3BP5 SH3GLB1 SHARPIN SHC1 SHMT2 SIAH3 SIRT1 SIRT2 SIRT3 SIRT4 SIRT5 SIRT7 SLC11A2 SLC19A3 SLC22A4 SLC22A5 SLC25A1 SLC25A10 SLC25A11 SLC25A12 SLC25A13 SLC25A14 SLC25A15 SLC25A16 SLC25A18 SLC25A19 SLC25A2 SLC25A20 SLC25A21 SLC25A22 SLC25A23 SLC25A24 SLC25A25 SLC25A26 SLC25A27 SLC25A28 SLC25A29 SLC25A3 SLC25A30 SLC25A31 SLC25A32 SLC25A33 SLC25A34 SLC25A35 SLC25A36 SLC25A37 SLC25A38 SLC25A39 SLC25A4 SLC25A40 SLC25A41 SLC25A42 SLC25A43 SLC25A44 SLC25A45 SLC25A46 SLC25A47 SLC25A48 SLC25A5 SLC25A51 SLC25A53 SLC25A6 SLC27A1 SLC27A3 SLC2A1 SLC2A4 SLC30A9 SLC34A1 SLC35F6 SLC39A8 SLC3A1 SLC44A1 SLC44A2 SLC4A5 SLC8A1 SLC8A3 SLC8B1 SLC9A1 SLC9B2 SLIRP SLIT3 SMARCD3 SMCP SMDT1 SMIM20 SMIM8 SMURF1 SNAP23 SNAP29 SNCA SND1 SNN SNPH SOD1 SOD2 SORD SOX10 SOX4 SP1 SPAST SPATA18 SPATA19 SPATA20 SPATA7 SPG7 SPHK2 SPHKAP SPIRE1 SPNS1 SPR SPRYD4 SPTLC2 SQSTM1 SRC SREBF1 SREBF2 SRI SSBP1 STAP1 STAR STARD13 STARD3 STARD7 STAT2 STK11 STOM STOML2 STOX1 STPG1 STX17 STXBP1 STYXL1 SUCLA2 SUCLG1 SUCLG2 SUGCT SUOX SUPV3L1 SURF1 SYBU SYNE2 TACO1 TAMM41 TARDBP TAT TBK1 TBL1X TBL1XR1 TCAIM TCHP TCL1A TDRD7 TDRKH TEFM TERT TEX10 TFAM TFAP2C TFAP4 TFB1M TFB2M TFDP1 TFDP2 TFRC TGM2 TGS1 TH THEM4 THEM5 THG1L THNSL1 THOP1 THRSP TICAM1 TIMM10 TIMM10B TIMM13 TIMM17A TIMM17B TIMM21 TIMM22 TIMM23 TIMM23B TIMM44 TIMM50 TIMM8A TIMM8B TIMM9 TIMMDC1 TK2 TLE6 TLR3 TLR7 TMBIM6 TMEM102 TMEM11 TMEM126A TMEM126B TMEM135 TMEM143 TMEM14A TMEM14B TMEM14C TMEM177 TMEM186 TMEM205 TMEM65 TMEM70 TMEM71 TMEM8B TMLHE TMPRSS2 TMX2 TNFRSF1A TNFSF10 TNRC18 TOMM20 TOMM22 TOMM34 TOMM40 TOMM40L TOMM5 TOP1MT TOP3A TP53 TP53AIP1 TP53BP2 TP63 TP73 TPPP TRAF3 TRAF3IP3 TRAF6 TRAK1 TRAK2 TRAP1 TREM2 TRIAP1 TRIM14 TRIM31 TRIT1 TRMT1 TRMT10A TRMT10B TRMT10C TRMT2B TRMT5 TRMT61B TRMU TRNT1 TRUB1 TRUB2 TSC2 TSFM TSPO TST TSTD1 TTC19 TTN TUFM TUSC2 TUSC3 TXN2 TXNIP TXNRD1 TXNRD2 TYMP TYMS UBA1 UBA52 UBB UBC UBE2D3 UBE2J2 UBE2L3 UBIAD1 UBL4B UBL5 UCP1 UCP2 UCP3 ULK1 UNG UQCC1 UQCC2 UQCC4 UQCC6 UQCR10 UQCR11 UQCRB UQCRC1 UQCRC2 UQCRFS1 UQCRQ URI1 UROS USP30 USP36 USP46 USP48 UXT VAMP1 VARS2 VASN VAT1 VCP VDAC1 VDAC2 VDAC3 VHL VPS11 VPS13A VPS13C VPS13D VPS35 VRK2 VWA8 WARS2 WASF1 WDR26 WDR35 WDR45 WDR45B WDR81 WDR93 WIPI1 WIPI2 WWOX XAF1 XPC XPNPEP3 XRCC3 YARS2 YBEY YJEFN3 YKT6 YME1L1 YRDC YWHAB YWHAE YWHAG YWHAH YWHAQ YWHAZ ZBED3 ZBTB6 ZDHHC6 ZDHHC8 ZFYVE1 ZMIZ2 ZNF205 ZNF217
Column: Table1.xlsx-Table_S15-Differential_gene_expression_analysis_between_distant_metastasis_and_non-metastasis_groups_in_GSE102484_dataset

Paper: PMC11458410
